Paper: PMC13589004
Source: Rummagene, which extracts columns of genes from supplementary tables. Genes are given as human symbols even where the study used another organism, and not in the table's order.

Column: 12105_2026_1968_MOESM1_ESM.docx-0-DNA_Sequencing_of_523_Genes_full_gene_Entire_Exon
Genes (121): ABL1, ALK, ARFRP1, ATM, AXL, BCL2, BCL2L1, BIRC3, BRD4, BRIP1, CBFB, CD276, CDK4, CDK6, CDKN2C, CIC, CSF1R, CTCF, CYLD, DIS3, EED, EGFL7, EP300, EPCAM, EPOR, ERBB3, ERBB4, ERG, ERRFI1, ETV6, EWSR1, FANCC, FANCD2, FAS, FBXW7, FGF2, FGF3, FGF8, FGFR1, FLCN, FLT1, FOXO1, FUBP1, GATA2, GATA6, GNA11, GNAS, GRIN2A, H1-2, H3-3A, H3-4, H3C13, H3C7, HOXB13, ICOSLG, IDH2, IGF2, IKZF3, IL10, INPP4A, IRF2, JAK1, JUN, KDM6A, KEL, KLHL6, KMT2A, KMT2D, LYN, MAP3K1, MAST2, MCL1, MET, MRE11, MUSK, MUTYH, NAB2, NFE2L2, NFKB2, NOTCH4, NTRK2, NTRK3, PAG1, PDCD1, PDGFRA, PHF6, PIK3CD, PLK2, PML, PPARG, PRKAR1A, PRKD3, PRKN, PTPRD, RAD50, RAF1, REL, RELA, RNF43, RUNX1T1, SEMA6A, SETBP1, SLX4, SMC1A, SOX2, STAG1, STK40, TAL1, TCF3, TFRC, TGFBR2, THADA, TOP1, TP53, TSC2, U2AF1, WT1, XPO1, YWHAE, ZBTB7A, ZNF217

Column: 12105_2026_1968_MOESM1_ESM.docx-0-DNA_Sequencing_of_523_Genes_full_gene_Entire_Exon_1
Genes (120): ABL2, ADGRA2, ALOX12B, ARID1A, ATR, B2M, BCL2L11, BCL6, BLM, BTG1, CAMTA1, CBL, CD74, CDK6, CEBPA, CHD1, CREBBP, CTLA4, DAXX, DEK, DNAJB1, DNMT1, EGFL7, EGFR, EPCAM, EPHA3, ERBB4, ERCC1, ERG, ERRFI1, ESR1, EWSR1, EZH2, FANCD2, FANCE, FAT1, FGF1, FGF23, FGF4, FGF9, FGFR2, FLI1, FLT3, FOXP1, FUS, FYN, GATA3, GEN1, GNA13, GRM3, H2BC5, H3-3B, H3-4, H3C8, HNF1A, HRAS, ID3, IFNGR1, IKBKE, IL2RB, IL7R, INPP4B, IRF4, JAK2, KAT6A, KDR, KIF5B, KRAS, LMO2, LZTR1, MAP3K13, MBTD1, MDC1, MGA, MRTFB, MSH2, MYB, NBN, NFKBIA, NOTCH1, NPM1, NTRK3, NUP93, PARP1, PAX3, PDCD1LG2, PDGFRB, PHOX2B, PIK3CG, PMAIP1, PPARG, PPM1D, PRKCI, PTK2B, PTPRS, RAD51, RANBP2, RET, ROS1, RYBP, SETD2, SMAD2, SMC3, SOX9, STAG2, SUFU, TCF12, TCF7L2, TGFBR1, TMEM127, TMPRSS2, TOP2A, TP63, TSHR, VEGFA, XIAP, XRCC2, ZCCHC7, ZFHX3, ZNF703

Column: 12105_2026_1968_MOESM1_ESM.docx-0-DNA_Sequencing_of_523_Genes_full_gene_Entire_Exon_2
Genes (119): ACVR1, AKT3, AMER1, ANKRD11, ARID1B, ATRX, BAP1, BCL2L2, BCOR, BMPR1A, BTK, CBFB, CCND1, CD79A, CDK8, CENPA, CHIC2, COP1, CRKL, CTNNA1, DCUN1D1, DNMT1, DNMT3A, DUSP22, EGFR, EIF1AX, EPHA3, EPHA5, ERCC1, ERCC2, ESR1, ETS1, EZH2, FANCE, FANCG, FBXW7, FGF10, FGF3, FGF5, FGFR1, FGFR3, FLT1, FLT4, FRS2, GABRA6, GATA4, GID4, GLI1, GNAQ, GPS2, GSK3B, H3-5, H3C1, H3C10, HLA-A, HNRNPK, HSD3B1, IDH1, IGF1, IKZF1, INHA, INSR, IRS1, JAK3, KDM5A, KEAP1, KIT, LAMP1, MAGI2, MAP3K14, MDM2, MEAF6, MITF, MLF1, MSH3, MYC, NCOA3, NKX2-1, NOTCH2, NRAS, NUMBL, NUTM1, PAX3, PAX5, PDGFRA, PHF1, PIK3C2B, PIK3R1, PMS1, PPP2R1A, PRDM16, PRKDC, PTPRT, RAD51B, RAF1, RARA, ROS1, RPS6KA4, SDHA, SF3B1, SMAD3, SMO, SPEN, STAT3, SUZ12, TCF3, TET1, TGFBR2, TMPRSS2, TP53, TP63, TRAF2, U2AF1, VHL, XPO1, YAP1, ZMYND11, ZNF217, ZRSR2

Column: 12105_2026_1968_MOESM1_ESM.docx-0-DNA_Sequencing_of_523_Genes_full_gene_Entire_Exon_3
Genes (122): ABRAXAS1, ACVR1B, ALK, AMER1, ANKRD26, ARID2, AURKA, BARD1, BCL6, BCR, BRAF, CCNB3, CCND2, CD79B, CDKN1A, CHD2, CIC, CRLF2, CTNNB1, DDR2, DNMT3A, DNMT3B, EBF1, EIF1AX, EIF4A2, EMSY, EPHA5, EPHA7, ERCC2, ERCC3, ESRRA, ETS1, ETV1, FANCF, FANCI, FGF1, FGF14, FGF4, FGF6, FGFR2, FGFR4, FLT3, FOXA1, FUBP1, GATA1, GATA6, GLI1, GLIS2, GNAS, GREM1, H3-3A, H3C11, H3C2, HGF, HLA-B, HOXB13, HSP90AA1, IDH2, IGF1R, IL10, INHBA, IRF2, IRS2, JAK2, JUN, KDM5C, KEL, KLF4, LATS1, MALT1, MAP3K4, MDM4, MECOM, MLH1, MLLT10, MSH6, MYCL, MYH11, NCOR1, NKX3-1, NPM1, NRG1, NUP214, PAK1, PAX5, PAX7, PDGFRB, PICALM, PIK3C2G, PIK3R2, PMS2, PPP2R2A, PRKCA, PRSS8, QKI, RAD51C, RANBP17, RASA1, RHEB, RPS6KB1, RSPO2, SDHAF2, SH2B3, SMAD4, SNCAIP, SPOP, STAG2, STAT4, SYK, TERT, TET2, TMEM127, TNFAIP3, TP63, TRAF7, TSLP, VEGFA, VTCN1, XRCC2, YES1, ZNF384, ZNF703

Column: 12105_2026_1968_MOESM1_ESM.docx-0-DNA_Sequencing_of_523_Genes_full_gene_Entire_Exon_4
Genes (120): ABRAXAS1, ADGRA2, AFDN, AKT1, APC, ARHGAP26, ARID5B, AURKB, BBC3, BCOR, BIRC3, BRCA1, CALR, CCN6, CCND1, CCND3, CDC73, CDKN1B, CHD4, CIITA, CSF1R, CUL3, DDX41, DNMT3B, DOT1L, EGFR, EIF4A2, EIF4E, EPHA7, EPHB1, ERCC3, ERCC4, ETV1, ETV4, FANCG, FANCL, FGF10, FGF19, FGF5, FGF7, FGFR3, FH, FLT4, FOXO1, FYN, GATA2, GEN1, GNA11, GRIN2A, H1-2, H3-3B, H3C12, H3C3, HLA-C, HMGA2, HRAS, ICOSLG, IFNGR1, IGF2, IL7R, INPP4A, IRF4, JAK1, JAZF1, KAT6A, KDM6A, KIF5B, KLHL6, KMT2A, LATS2, MAML2, MAP2K1, MAPK1, MED12, MEF2D, MST1, MYCN, NEGR1, NOTCH1, NR4A3, NSD1, NUP98, PAK3, PAX7, PBX1, PDK1, PIK3C3, PIK3CA, PIK3R3, PNRC1, PPP6C, PRKCB, PTCH1, RAB35, RAD51D, RARA, RB1, RHOA, RPS6KB2, RSPO3, SDHB, SH2D1A, SMARCA4, SOCS1, SPTA1, STAT5A, STAT6, TAF1, TENT5C, TET1, TFE3, TMPRSS2, TNFRSF14, TRAF2, TSC1, TYK2, VHL, YAP1, ZBTB2, ZRSR2

Column: 12105_2026_1968_MOESM1_ESM.docx-0-DNA_Sequencing_of_523_Genes_full_gene_Entire_Exon_5
Genes (122): AKT2, AR, ASXL1, AXIN1, AXL, BCL10, BCORL1, BRAF, BRCA2, CARD11, CCND3, CCNE1, CDH1, CDKN2A, CHEK1, CREBBP, CSF3R, CUX1, DHX15, DOT1L, E2F3, EIF4A1, EIF4E, EML4, EPHB1, ERBB2, ERCC4, ERCC5, ETV4, ETV5, FANCA, FANCI, FAS, FGF14, FGF2, FGF6, FGF8, FGFR4, FGR, FLCN, FOXA1, FOXP1, GABRA6, GATA3, GID4, GNA13, GPS2, GRM3, H2BC5, H3-5, H3C15, H3C4, HNF1A, HSD3B1, ID3, IGF1, IKBKE, IKZF1, INHA, INPP4B, IRS1, JAK2, KAT6A, KDM5A, KDR, KIT, KMT2B, LMO1, MAN2B1, MAP2K2, MAPK3, MEF2B, MET, MLLT3, MN1, MST1R, MYD88, NCOA2, NF1, NOTCH2, NRG1, NTRK1, NUTM1, PAK5, PAX8, PDCD1LG2, PDPK1, PIK3CA, PIM1, PKN1, POLD1, PRDM1, PRKD1, PTEN, RAC1, RAD52, RBM10, RBM15, RICTOR, RPTOR, RUNX1, SDHC, SHQ1, SMARCB1, SOX10, SRC, STAT5B, STIL, TBX3, TENT5C, TET2, TFEB, TFRC, TNFAIP3, TOP1, TRAF7, TSC2, USP6, VTCN1, WT1, YES1, ZBTB7A

Column: 12105_2026_1968_MOESM1_ESM.docx-0-DNA_Sequencing_of_523_Genes_full_gene_Entire_Exon_6
Genes (121): AKT3, ARAF, ASXL2, AXIN2, BCL11B, BCL2, BCR, BRD3, BRD4, CASP8, CCN6, CD151, CD274, CDK12, CDKN2B, CHEK2, CRLF2, CSNK1A1, CXCR4, DICER1, E2F3, EED, ELOC, EML4, EP300, EPC1, ERBB2, ERBB3, ERCC5, ERG, ETV5, ETV6, FANCA, FANCC, FANCL, FAT1, FGF19, FGF23, FGF7, FGF9, FH, FLI1, FOSB, FOXL2, FRS2, GATA1, GATA4, GLI1, GNAQ, GREM1, GSK3B, H3C14, H3C2, H3C6, HGF, HNRNPK, HSP90AA1, IDH1, IGF1R, IKZF1, IKZF2, INHBA, INSR, IRS2, JAK3, KDM5C, KEAP1, KLF2, KLF4, KMT2C, LRP1B, MAP2K4, MAST1, MAX, MEN1, MPL, MSMB, MTOR, MYOD1, NF1, NF2, NOTCH3, NTRK1, NTRK2, OGA, P2RY8, PALB2, PBRM1, PDGFB, PGR, PIK3CB, PLAG1, PLCG2, POLE, PREX2, PRKD2, PTPN11, RAD21, RAD54L, RECK, RECQL4, RIT1, RUNX1, RUNX1T1, SDHD, SLIT2, SMARCD1, SOX17, SRSF2, STK11, TFE3, TFG, TGFBR1, TNFRSF14, TOP2A, TSC1, TSHR, XIAP, YAP1, ZBTB2, ZFHX3

Column: 12105_2026_1968_MOESM1_ESM.docx-1-Hotspot_Mutation_Analysis_of_87_Genes
Genes (21): AKT1, AKT2, AKT3, ALK, AR, ARAF, ARID1A, ATM, ATR, ATRX, AXL, BAP1, BRAF, BRCA1, BRCA2, BTK, CBL, CCND1, CDK4, CDK6, CDKN2A

Column: 12105_2026_1968_MOESM1_ESM.docx-1-Hotspot_Mutation_Analysis_of_87_Genes_1
Genes (31): CCND1, CCND2, CCND3, CCNE1, CDK12, CDK2, CDK4, CDK6, CDKN1B, CDKN2A, CDKN2B, CHEK1, CHEK2, CREBBP, CSF1R, CTNNB1, DDR2, EGFR, ERBB2, ERBB3, ERBB4, ERCC2, ERG, ESR1, ETV1, ETV4, ETV5, EZH2, FANCA, FGFR1, FGFR2

Column: 12105_2026_1968_MOESM1_ESM.docx-1-Hotspot_Mutation_Analysis_of_87_Genes_2
Genes (33): CDKN2A, CDKN2B, EGFR, ERBB2, ESR1, FANCD2, FANCI, FBXW7, FGF19, FGF3, FGFR1, FGFR2, FGFR3, FGFR4, FGR, FLT3, FOXL2, GATA2, GNA11, GNAQ, GNAS, H3-3A, H3C2, HNF1A, HRAS, IDH1, JAK2, KRAS, MDM4, MLH1, MRE11, MSH2, MSH6

Column: 12105_2026_1968_MOESM1_ESM.docx-1-Hotspot_Mutation_Analysis_of_87_Genes_3
Genes (32): FGFR1, FGFR2, FGFR3, FGFR4, FLT3, IDH2, IGF1R, JAK1, JAK2, JAK3, KDR, KIT, KNSTRN, KRAS, MAGOH, MAP2K1, MAP2K2, MAP2K4, MAPK1, MET, MYB, MYBL1, NBN, NF1, NF2, NOTCH1, NOTCH2, NOTCH3, NOTCH4, NRG1, NTRK1, PALB2

Column: 12105_2026_1968_MOESM1_ESM.docx-1-Hotspot_Mutation_Analysis_of_87_Genes_4
Genes (29): KRAS, MAX, MDM2, MDM4, MED12, MET, MTOR, MYC, MYCL, MYCN, MYD88, NFE2L2, NRAS, NTRK1, NTRK2, NTRK3, NUTM1, PDGFRA, PDGFRB, PIK3CA, PIK3R1, PMS2, POLE, PPARG, PRKACA, PTCH1, PTEN, RAD50, RAD51

Column: 12105_2026_1968_MOESM1_ESM.docx-1-Hotspot_Mutation_Analysis_of_87_Genes_5
Genes (26): NTRK1, NTRK2, NTRK3, PDGFRA, PDGFRB, PIK3CA, PIK3CB, PPP2R1A, PRKACB, PTEN, PTPN11, RAC1, RAD51B, RAD51C, RAD51D, RAF1, RB1, RELA, RET, RHEB, RHOA, RNF43, ROS1, SETD2, SF3B1, SLX4

Column: 12105_2026_1968_MOESM1_ESM.docx-1-Hotspot_Mutation_Analysis_of_87_Genes_6
Genes (19): PPARG, RICTOR, RSPO2, RSPO3, SMAD4, SMARCA4, SMARCB1, SMO, SPOP, SRC, STAT3, STK11, TERT, TOP1, TP53, TSC1, TSC2, U2AF1, XPO1
